Paper: PMC7127957
Gene lists read by software from the paper's tables and supplementary files (Rummagene). Names were converted to human gene symbols, whatever the organism studied; row order is not kept.

Column: v1.xml-Table_2-IsATGs
Genes (11): GABARAPL2, ATG101, GABARAPL1, ATG4B, ATG4A, ATG13, ATG5, GABARAP, ATG3, ATG7, BECN1
